Source: Rummagene, which extracts columns of genes from supplementary tables. Genes are given as human symbols even where the study used another organism, and not in the table's order.

Genes (16): BGLAP, ALKBH5, VEGFA, RUNX2, SP7, METTL3, GAPDH, SPP1, COL1A1, CD44, METTL14, SPARC, FTO, ALPL, MMP2, HGF
Column: 13287_2021_2508_MOESM3_ESM.docx-0-Gene
Caption: a 2−ΔΔCt method. The primers used in this study are listed in Supplementary Table **S1**  Additional file 3: Table S1. Primers used for qRT-PCR

Paper: PMC8411547 (part 3 of 3)
